Gene lists read by software from the paper's tables and supplementary files (Rummagene). Names were converted to human gene symbols, whatever the organism studied; row order is not kept.

Genes (813): IFT56, JUN, SHLD2, VIRMA, LENG8, KATNAL2, PID1, VAT1, NPHP1, SCCPDH, SH2B2, KRABD5, ZC3H12B, KLHL3, RBM20, PRKCB, ODAD4, TNK1, IQGAP1, PUSL1, KIF3C, CYB5A, LRRTM4, ENTREP3, KLHL18, H1-4, VTI1B, ZDHHC7, SEC31A, ADAM19, LTO1, TMOD1, ZBTB2, ZNF462, CHAC1, PDLIM1, B4GALNT1, PHKA2, SNAI1, RAB10, GUCA1A, ZNF576, IRF2BP2, SPATA6, EFEMP2, PIPOX, SEMA7A, GNG11, POMGNT1, SEMA6D, IGF1R, TBL2, SCNN1D, POU4F1, ZNF813, WWTR1, PABIR2, PLXNA4, WDR27, CBLB, LMCD1, LBH, MOV10, TMEM87A, MZF1, THSD7A, TNKS, WDR36, PYROXD2, UBL5, DACT3, USP43, ETF1, CCDC181, TMEM255A, LARGE2, AKAP12, PPP6R2, SASH1, EBF1, PAQR6, CBFB, CCDC148, LIME1, CUEDC1, CCND3, LMLN, PLXDC2, IQCE, IQCC, NRP1, ID4, OCEL1, FGF8, ECE1, DHX32, MUL1, H2BC18, DHRSX, SYT17, AKAP8L, COXFA4L2, TTC14, PLCD1, TPM2, WDR6, ZNF704, AQP3, LIMK1, CARD19, SIKE1, HSD17B2, DNAAF4, GSTM2, GTPBP6, CNIH1, NHSL1, PML, GNB4, BRICD5, CALCOCO1, QTGAL, HAS3, NUP42, PPP1R9A, CDH3, RAP1GAP, RAB23, WDR19, MIEF1, GUCY1A1, SDHAF1, DUSP28, C8orf44-SGK3, RNF150, CLDN6, GRIN2A, ZNF862, TCF25, PLCXD1, ZNF574, ZNF711, SHB, AP3S2, MORN3, WSB1, NMT1, VEGFC, PSMF1, PCDHB6, IFT25, SMARCD3, PLAT, CORO7, PCDHB5, MYRF, ASAP2, SAC3D1, ZC3HAV1, VSTM2B, TTC32, C20orf96, PRRT4, FGD5, SLC25A42, GEM, DUSP26, YRDC, POMT1, SERTAD3, TOP2B, ATP8A1, PXMP4, MATCAP1, C11orf71, TICAM2, CREBZF, DPYSL4, ZNF432, ASTN2, NDUFAF1, SZT2, CD74, CCDC159, INAFM2, OSGEP, HIVEP1, ODAD2, AKIRIN1, HUNK, VCL, DUSP7, PER3, PLCH1, NEBL, AKT2, CLHC1, NPIPA1, RND2, HDC, LAYN, TANC1, MT-CO2, MINDY4, GNG4, NPR3, LSS, PRICKLE4, STIM2, FITM2, PIGW, CCDC74B, GCC1, DCUN1D5, NABP2, C5orf24, ZMYND11, IDI2, SLC38A6, UBP1, CFAP36, L3MBTL1, SCG5, FST, NAV2, SMTN, FXYD7, LPCAT4, TOX2, MAMDC4, EFCAB7, BDH2, SEC61A1, SNRNP70, SEC31B, PIN1, TMEM91, ETV4, WBP1, GSDMB, CACYBP, ABITRAM, B4GALT5, PNKP, IZUMO4, CIAO3, GRIK1, NXT1, PKMYT1, INTS5, TDRP, FSCN2, BFAR, ASXL1, PAGR1, SPATA9, OAF, DMPK, PNO1, RGS10, TUBG1, IGSF3, HIGD1A, NDFIP2, NRBP2, WFS1, LRRC59, XBP1, ADAM12, KATNIP, CHKA, MKRN3, LAMA4, NR2F6, SCFD2, PMAIP1, SIX4, SYNGAP1, KIRREL3, FBXL12, ARHGAP42, ZNF766, IDUA, CFAP410, CYB5R3, IDH1, CNTN2, TTLL3, VOPP1, PEMT, CBX8, ZMAT1, PMP22, SLC1A5, SNAPC4, TRIP10, OBSCN, NPEPL1, ALDH1L2, DYNC1H1, PRIMPOL, SYBU, PPM1F, RNASEH2C, ERRFI1, LYSMD1, ZCCHC24, CTSO, TGFB1, CDC42EP1, B4GALT7, SYT2, MROH8, AFAP1, PLXNB1, FAM227B, PITPNB, CYP11A1, ACSS3, PAG1, ZNF302, MTHFR, PWWP2B, UBE2Q2, HOXC6, ECHDC3, TARBP1, ZNF106, YKT6, KAT2A, PYCR1, PPP1R16B, EARS2, NEURL2, ANKRD10, NDUFAF6, QDPR, MAP3K15, FASTK, NKD2, IGFBP2, NOMO2, ATPSCKMT, ZPR1, CCDC57, TMEM234, FAM181A, TSPAN5, PDGFD, RTL5, CNTN1, YPEL4, ZFP2, SSR3, STX1A, LOXL2, CEBPB, TVP23A, TTC21A, ACLY, CAPN5, MGAT5, CDK10, RBM6, PHOX2B, FUOM, GOLGA8B, PTF1A, CXCL12, POU3F1, GRB2, ARHGAP28, HYLS1, TUBB, INO80B, CNPY4, CENPS-CORT, TSPAN15, FRZB, HLA-C, ARCN1, DDX17, SAT2, NANS, ZC3HAV1L, GIPR, FMNL2, WDR47, CYP2D6, CSNK1E, ZNF713, LIAT1, PTN, NAA16, CENPW, NENF, ENKUR, SHISA7, TSLIG3A, SEPTIN6, ZNF205, GAS7, IFITM10, ARHGDIA, SLC43A3, SRRM2, TLN1, RPRM, FKBP7, EPHB1, AMH, LRRC61, HAP1, RAC3, AP3M2, ZNF706, FTO, WNT7A, LUC7L, CHST8, MMGT1, RTL8A, CIB2, MAPKBP1, ABTB1, PDCD4, NME9, PLEKHG1, ASIC3, MPIG6B, EBF3, AGA, TMEM94, TAB2, JDP2, ANXA9, MT-ND2, CFAP91, NPTX1, RPGRIP1L, CEP112, PDIA2, MAP3K12, QSOX1, FAM228A, SVIP, TMEM167A, KLF6, DALRD3, FLNC, PPP1R3B, SPIN2B, SNAI2, CACNB1, COL4A1, WIPF3, NGFR, C1GALT1C1, C21orf58, CHD3, F11R, FRY, CDH24, NUMBL, CHN2, DTX3, RABL2B, PHF21B, AMD1, CEP83, ULBP3, TEKT2, C3orf62, C9orf72, AMY2B, DCTPP1, ANO8, SLC12A4, NUP62CL, GREM2, PRICKLE1, TUBGCP6, C19orf12, KCNK3, MAP1LC3C, DUSP9, MVB12B, KDM4B, TUBB3, CERCAM, C1QL1, LRCH4, ARMH1, TRIB3, TH, PHF20, THEM4, LIMS1, ARRB1, BTBD19, MSI2, RPL39L, SIRT3, MGAT5B, LRRC55, DEF6, SLC60A2, CCDC191, GDPD2, MTG1, IKBIP, TUG1, DMWD, RPL28, NUMA1, HLA-B, ROBO2, ASCC2, IQANK1, R3HDM4, TDRD3, DENND1A, IMMP1L, TBC1D10C, DCDC2B, B9D1, MLH3, MGAT1, STAM, DCDC1, SRD5A3, PIEZO2, ITM2A, GATAD2B, ETS1, IFT74, RNF24, SRRM4, SLC45A3, UHMK1, H2BC5, PJVK, CHKB, KIAA0753, ELK3, CCDC157, COX6B2, BBS1, EXOSC5, DDX49, RARS1, TMEM39A, TAF9, DCAF8, POSTN, OSTC, PILRB, VPS4B, SUDS3, SH2B1, PTGIS, SDCBP, CHP1, EDIL3, NR3C1, PRKN, ARHGEF6, IFT172, GLI4, GGA2, CDHR3, SYCE2, ZSWIM3, ALG11, WIPF1, ZNF668, CCDC33, SLC35A4, EHD4, BCL3, MRPS25, PIP5KL1, CEP70, ENO3, MON1A, TMEM67, FBXO36, NUDT7, NBPF14, TLR9, ANKRD26, APOBEC3C, CYP27A1, MUTYH, FAM204A, LZTS1, SERPINB9, CFAP298, UNC80, PRDM4, NTRK2, KDM7A, ATF1, ADAMTS10, SLC61A1, PLK2, ZNF514, UPF3A, FRA10AC1, SMS, DZANK1, BTBD9, TUBB6, ECSIT, TNRC6C, PRPH, CCS, ZNF446, C1orf159, NELFCD, PRSS33, WDR90, NLGN2, VARS2, KCTD17, ISLR2, ZFP36L2, H2AC8, HTR1B, BMP1, NDUFB4, SSR4, RBM23, PYGL, FOXN3, MYO5C, NTN5, INPP5F, IFT140, SESTD1, PIAS2, GK, HAUS2, PLA2G4B, SPTBN2, MMD, LAMC1, FOXN4, MAB21L2, MMP14, CAPRIN2, TSNAXIP1, SMTNL2, HSF2, HAS2, SPMIP4, RALA, EIF2S1, FLII, RCBTB2, EMC9, SIRT5, LRRC71, BRD3OS, ALG3, DPF3, STC2, RAD9A, PDRG1, HINT1, DYNLL1, CDK9, DONSON, ZDHHC22, TLN2, PHF10, AHCY, PRRT2, RTN2, CCDC80, PLPP7, IFT46, JMJD7-PLA2G4B, PPP5C, DNAI1, PLOD3, GALNS, FHL3, TEX9, TMEM80, RAPGEFL1, C11orf68, CFAP44, C5AR1, KITLG, PEX16, RHOG, EZH1, NEK4, DDX59, POLR1F, CDH1, EPHB4, STK36, RIMS3, LYPD3, CTU2, VAMP8, ZNF786, PPIL3, VPS9D1, SLC18B1, LRCH1, SUMO1, JPT1, RAB12, MEAF6, SRPRB, SLC25A20, SPPL2B, RDH10, PPP1R3E, PFN1, CACNG8, FSIP2, CPLX3, SOX15, FABP7, HDAC10, SEC22B, CBY1, COL23A1, PNPLA2, HMGCLL1, POLR3D, PABPN1, SACS, FAM193B, INKA1, G3BP2, ISG15, WRNIP1, DUT, S100A10, CROT, OPCML, BICD2, FAIM2, SRM, C11orf96, CNTN3, SORBS1, FBF1, TBC1D8, DNAH1, GTF2H1, ACTN1, AMOTL1, NUDT8, XKR8, ERAP1, BBIP1, C11orf24, CCDC142, LRRC10B, IFT81, FCHSD2, SCAMP2, GNB3, NPIPA3, KCNRG, IRX2, VPS18, CALD1, BMP4, TNFAIP3, HS3ST3B1, NIBAN2, IQCK, TRIM22, C5orf22, PPP1R26, DCC, OXR1, SMIM43, TIGD2, TRIM21, SLC35C1, ABT1, IFT43, NIPSNAP3B, IL18BP, GPC2, CYP4V2, GLB1L2, BRF2, BAIAP2L2, CDKN1C, CISD3, TSHZ3, GFPT2, SOCS2, VCAN, TP53TG5, ZFP37, CPZ, PTOV1, VASP, HLA-DPB1, FBXO17, WDR31, CATSPERH, ADRA2C
Column: 41467_2020_19264_MOESM4_ESM.xlsx-AD_E3_vs_Con-E3-Gene_name
Caption: AD status on transcriptional profiles in iPSC-derived organoids, we performed RNA-sequencing (RNA-seq) at week **1**  Supplementary Data 1

Genes (340): SRRM3, ZFPL1, TRIP10, TMEM39A, USP27X, HERPUD1, UGT8, WDR47, BAIAP2L2, ARL2BP, GRIK1, MEAF6, PMM2, SH2B2, WNT7A, PYCR1, TGFB1, HSD17B2, FAIM2, PELP1, BTBD19, ODAD2, GK, WDR48, GOLGA5, CEP112, NBPF19, MDFIC, MAD2L1, PCDHB5, DYNC1H1, EYA2, DCAF10, AARS1, NSMCE3, CAMKV, TINCR, H2AC17, ENKUR, NOL6, SRD5A3, SCNN1D, DND1, QTGAL, MAP1LC3C, ARCN1, MPIG6B, MRPS28, ZFP36L2, FAM204A, TICAM2, THSD7A, ZNF668, LRRC55, IRF7, ZSWIM3, EPHB6, LYPD3, PRDM4, OCEL1, TRIM24, H2BC5, BUB1B, YKT6, LRRC59, C21orf58, ABITRAM, ETF1, AQP3, DIAPH3, GUCY1A1, YRDC, COX6B2, SLC12A4, H1-4, NDFIP2, PID1, PTPN23, STAM, ADAMTS10, PTF1A, PUSL1, FRMD4B, SIKE1, GSDMB, CPZ, H1-2, IZUMO4, TSLIG3A, RBM20, AURKAIP1, CHAC1, ENY2, PGBD5, DHX32, PPP1R16B, CDK10, POFUT2, PHKA2, YPEL4, KIRREL3, ASIP, VOPP1, IDH1, SLC61A1, CASZ1, SLC35B3, RCL1, CUEDC1, CTU2, GRIN2A, STX1A, STXBP5, WWOX, GSTM2, HUNK, KCNK3, FLNC, COPB1, ID4, ELMO3, TTC21A, H2AC8, CIB2, GZF1, PRTG, MCL1, ZC4H2, CDHR3, CBLB, PCP2, SEC16A, ARF4, DACT3, H2BC8, SLC35E1, PRRT4, ABTB1, TANC1, PLEKHG1, GUCA1A, RCBTB2, FST, TASOR2, GOSR2, GTPBP6, SRPRB, H2AC25, NUDT7, MTMR12, CYB5A, GGCX, FITM2, COG6, LZTS1, ARHGEF6, LOC124902694, SRPRA, ZC3HAV1, PIP5KL1, DAAM2, SEC31A, MORN3, PANK3, C1QL1, CENPW, H2BC11, NELFCD, CBX8, CEBPB, H2BC18, OSBP, WDR55, C1orf159, TAGLN2, C1orf174, GREM2, PDIA2, TBC1D25, KCNJ8, SOX15, SEC61A1, C9orf72, RPS6KL1, ARHGAP42, EIF2B2, PARD6G, PABIR2, HRH3, CNTN2, AFAP1, SMIM20, RAB39B, POLR3D, STAP2, IKBIP, VPS18, SPATA6, NALF2, CDH3, NXT1, PRSS53, ATP5MC1, RAP1GAP2, CCL27, PIBF1, CTH, MAB21L2, CFAP91, ALAD, MMUT, MSS51, PKMYT1, LRRC61, CENPS-CORT, SOCS2, FCF1, ZC3H12B, IRX2, LAYN, TRIB3, XBP1, AKIRIN1, E2F8, NPY1R, CREB3, ORMDL2, PTN, SHC2, ZNF786, USP36, SLC35C1, CCDC74B, CSGALNACT2, MOV10, TSNAXIP1, TRMT61B, H1-5, HYPK, MOB3B, C5orf22, PLOD3, GNB4, RARS1, CENPS, SCFD2, PLK2, BMP4, SEC31B, EPHB1, NAV2, LRCH1, MGAT5, TOR1B, SLC1A5, LRRC3, SLC35A4, SUMF1, C11orf24, HIVEP1, ZFAND2A, IDI2, PHF21B, B4GALT5, GFPT2, HABP4, SNAI1, ST18, KLHL18, B4GALT7, ROBO2, COL23A1, SRRM5, USP43, CASP6, DUSP9, PRKCB, INPP5F, GCC1, OAF, CDH10, CALD1, EXOC4, LONP1, TPX2, ZNF514, SAC3D1, TMEM87A, ETV4, AP3M2, NPTX1, CHLSN, TMLHE, CYP27A1, BCL3, ANP32E, EARS2, VSTM2B, PEX3, NANS, CATSPERH, PLXDC2, KITLG, PDXK, HINT1, MMD, SCAMP2, DDX49, GNG4, CCNI, PNO1, EFCAB7, SCG5, IQCK, PPP5C, RTL8A, JUN, TMEM167B, CCDC181, SLC25A42, SYT2, ZNF69, ZNF766, TMEM167A, POLDIP2, CFL2, CYP39A1, VPS4B, RHOG, NPHP1, CCDC142, SLC45A3, BDH2, MCEE, SLC38A6, PBLD, CYP4V2, GUCA1B, WWTR1, CTSO
Column: 41467_2020_19264_MOESM4_ESM.xlsx-AD_E4_vs_con-E4-Column_ID; 41467_2020_19264_MOESM6_ESM.xlsx-Fig_S7G-GeneID
Caption: AD status on transcriptional profiles in iPSC-derived organoids, we performed RNA-sequencing (RNA-seq) at week **1**  Supplementary Data 1

Genes (343): TMEM167B, SCNN1D, CTSO, BCL3, YRDC, H2BC5, CDK10, MOB3B, AKIRIN1, PDXK, E2F8, CPZ, MAP1LC3C, ZFAND2A, LRRC59, CBX8, ELMO3, H2AC8, ZNF786, NAV2, POFUT2, WDR47, ABITRAM, GOSR2, CCDC142, CHN2, C9orf72, CNTN2, H1-5, RAB39B, CALD1, PLEKHG1, GNB4, GK, PLOD3, KLHL18, FCF1, JUN, VPS18, POLDIP2, NALF2, XBP1, FRMD4B, AFAP1, EYA2, PRRT4, LRRC61, STXBP5, FST, CYP27A1, HUNK, YPEL4, LONP1, MGAT5, KCNJ8, ALAD, CREB3, SRPRA, MPIG6B, SLC35E1, NSMCE3, AP3M2, ZSWIM3, ID4, EPHB6, H2BC11, GUCA1B, DCAF10, SRD5A3, TPX2, CDH3, TICAM2, ZFPL1, PCDHB5, MTMR12, CIB2, CAMKV, MORN3, EARS2, H1-4, CEBPB, DIAPH3, SLC45A3, COX6B2, TOR1B, CENPS-CORT, ADAMTS10, ZNF69, NANS, C21orf58, USP27X, SRRM3, IZUMO4, SH2B2, SOX15, PEX3, PRTG, HABP4, TMEM39A, GRIN2A, DDX49, AQP3, GOLGA5, NPY1R, ZNF766, MT-CYB, VSTM2B, PTN, HSD17B2, DYNC1H1, CYP4V2, PBLD, OAF, MOV10, PKMYT1, RARS1, SCAMP2, TMEM167A, GCC1, LAYN, OCEL1, CENPW, PIP5KL1, NUDT7, ZC3HAV1, PTF1A, MCEE, IQCK, CUEDC1, ENY2, POLR3D, THSD7A, GSTM2, SLC35B3, B4GALT7, SLC61A1, CHAC1, TMLHE, NOL6, HIVEP1, MAB21L2, H2AC25, CSGALNACT2, COG6, CTH, SEC16A, STAP2, TRMT61B, ST18, SAC3D1, ROBO2, SLC1A5, EFCAB7, BMP4, PGBD5, SYT2, FAM204A, CATSPERH, PUSL1, YKT6, NELFCD, ARL2BP, HYPK, MT-ATP8, COPB1, SPATA6, ZFP36L2, GREM2, SLC35A4, FLNC, PELP1, WWOX, TBC1D25, SLC12A4, EIF2B2, CYB5A, GZF1, PTPN23, CASZ1, BDH2, HINT1, H2BC18, CDH10, SCG5, UGT8, INPP5F, WDR55, TRIM24, ARF4, STAM, SEC31A, USP36, WWTR1, TGFB1, PRDM4, SEC61A1, TAGLN2, EXOC4, IRF7, VOPP1, NXT1, GTPBP6, RHOG, PABIR2, PLK2, BAIAP2L2, PHKA2, SMIM20, BTBD19, PANK3, MCL1, SLC35C1, TSLIG3A, ARHGAP42, MT-ND2, TANC1, GNG4, ZC3H12B, PDIA2, EPHB1, NBPF14, SHC2, MRPS28, SUMF1, CCNI, VPS4B, SLC25A42, ZNF514, SIKE1, CBLB, GFPT2, TASOR2, SOCS2, H1-2, C11orf24, GUCY1A1, GSDMB, PNO1, ASIP, RAP1GAP2, SRRM5, WNT7A, RCL1, B4GALT5, ENKUR, AURKAIP1, NPHP1, LRCH1, NPTX1, SRPRB, GGCX, FAIM2, LYPD3, PYCR1, ARHGEF6, CASP6, MT-CO2, MMD, KIRREL3, RPS6KL1, HERPUD1, HRH3, ORMDL2, CYP39A1, PLXDC2, ZC4H2, TRIB3, PID1, LRRC55, DHX32, H2AC17, STX1A, LZTS1, MAD2L1, DND1, MDFIC, ANP32E, DAAM2, CCL27, PARD6G, ATP5MC1, PPP5C, ABTB1, GUCA1A, PPP1R16B, C1QL1, NDFIP2, CCDC181, BUB1B, TRIP10, COL23A1, TINCR, KCNK3, PMM2, TTC21A, IDH1, IDI2, RTL8A, USP43, SNAI1, CCDC74B, CFAP91, PIBF1, SEC31B, RBM20, GRIK1, C5orf22, CDHR3, QTGAL, ZNF668, LRRC3, PHF21B, ODAD2, IRX2, MSS51, FITM2, DACT3, NOMO2, TMEM87A, WDR48, ARCN1, AARS1, PRSS53, CFL2, DUSP9, CEP112, TSNAXIP1, C1orf159, MEAF6, CHLSN, ETV4, PCP2, C1orf174, KITLG, IKBIP, ETF1, RCBTB2, SCFD2, PRKCB, SLC38A6, OSBP, CTU2, MMUT
Column: 41467_2020_19264_MOESM4_ESM.xlsx-AD_E4_vs_con-E4-Gene_name; 41467_2020_19264_MOESM6_ESM.xlsx-Fig_S7G-GeneName
Caption: AD status on transcriptional profiles in iPSC-derived organoids, we performed RNA-sequencing (RNA-seq) at week **1**  Supplementary Data 1

Genes (402): SZT2, ECE1, SYT2, TUBGCP6, RAP1GAP, GNB4, CTSO, SNAI1, CALCOCO1, PRKG1, DUSP16, SLC25A29, GSTM2, COL23A1, PLCD1, TK1, HMMR, PTGIS, TMEM91, GRIK1, CPLX3, PTGES, VPS4B, GOLGA8B, ADPRHL1, DCAF8, TGFB1, FERMT2, IFT43, DRC5, ERMARD, AHCY, CSRP1, H1-4, UPF3A, NLGN2, TSPAN15, KIAA0753, SLC12A4, IQCK, ALDH4A1, POMT1, PWWP2B, CSAD, LRRC10B, SCG5, XKR8, CYB5A, LOXL2, INKA1, EYA2, C1orf216, MCEE, COL4A1, KIRREL3, CCDC191, ARHGDIA, SORBS1, ASAP2, ADISSP, LENG8, RAB12, PPP1R3B, SAT2, RGS3, PNPLA2, ANXA2, DHRS3, PIEZO2, PRPH, CFAP410, ERAP1, CORO7, IGFBP2, LRRC71, RHOG, MFSD8, EFEMP2, RIPPLY3, TDRP, WIPF1, HOXC8, ENKUR, CTU2, NID1, PMAIP1, FUOM, NRP2, FKBP7, PYGL, HSPE1, SLC5A7, TUBB3, CDKN1C, VPS9D1, PILRA, S100A10, CHPF2, INO80B, TAB2, VARS2, LBH, ANO8, ROBO2, TLN2, FAIM2, SEC31B, RXRG, CFAP298, PID1, YJEFN3, CUL9, PYCR1, GP1BA, CFAP36, IL18BP, NGFR, ARCN1, TPM2, PDIA2, SHC1, IRF2BP2, LAMC1, NAV2, EXOSC5, G3BP2, PPP1R3E, PRICKLE4, AKT2, TSHZ3, CDK9, NPTX1, ELK3, SAMD5, FKBP1C, MFSD2B, TSSK3, LRRC55, BBS1, AKAP12, LUC7L, CENPS, CACNG8, IFT172, ZNF514, PDLIM4, NKD2, B9D1, CAPRIN2, BFAR, ZC3HAV1, H2AC25, CYB5R3, TNFAIP3, HOXB6, CCDC181, TMEM234, LZTS1, PNKP, PDGFD, TAGLN2, IQCE, VEGFC, CROT, FRY, ZNF462, ZNF446, GLI4, NRXN1, WDR19, ZNF354B, WWTR1, IFT56, FOXN4, BBIP1, SMS, LIMS1, CDHR5, KDM7A, SEPTIN6, PLA2G4B, DAB1, F11R, FGF13, FAM78B, PLXDC2, P3H3, HAS3, SCNN1D, MYC, PLAT, ARMH1, DPYSL4, SCUBE3, ZC3HAV1L, DNAI1, ODAD4, POSTN, FKBP1B, SEPTIN9, LIME1, GAL3ST4, B4GALNT1, GOLGA3, SRPX, TRIB3, MEAF6, ITPRIP, CDC42EP1, SNRNP70, ECHDC3, INAFM2, PPP1R9A, ZNF460, IQCC, CLHC1, S100A13, PRTG, KCNK3, CCDC57, OLFML2A, NANS, SH2B1, WDR90, GEM, NRP1, OTX1, PABPN1, ADRA2C, SYNGAP1, CBFB, NRBP2, SLC9A9, CXCL14, NT5DC2, VASP, FKBP11, THY1, GNB3, SYCE2, MSI2, TRIM21, ZCCHC24, VCAN, HDAC10, ERRFI1, PLOD3, RARS1, CHST8, RAPGEFL1, STK36, ARPC1B, LRRC3, OBSCN, TSNAXIP1, CALD1, MZF1, PRR36, CASZ1, CAPN5, ADAM12, INPP5F, CDK10, LIMA1, KCTD17, ZNF497, OSTC, BDH2, AFAP1, CFLAR, KLF6, SERPINB9, TTC32, GUCA1B, MMGT1, STC2, PILRB, ASTN2, RIMS3, ETV4, PLK2, TARBP1, RGS10, SEL1L3, IL3RA, RABL2B, LAMA4, SLC60A2, RSKR, SNAI2, ISL1, IGSF3, TUBB6, PHLDB2, ARHGEF6, DYNLL1, GNG4, RAD9A, PDLIM1, TMEM80, SHB, SEMA7A, CENPS-CORT, MDFIC, DRGX, ARRB1, NR2F6, CCDC80, CBY1, VCL, HTR1B, JUP, CXCL12, AMY2B, PAQR8, MOV10, SMARCD3, WDR27, ISLR2, RPRM, FLNC, ERBB3, CDH1, CHKA, BCL2L2-PABPN1, LEF1, TH, FITM2, SHKBP1, CFAP91, ENDOD1, CYP27A1, CHKB, WSB1, AMOTL1, PRRT2, KAT2A, PLXNA4, TMEM67, UHRF1, UBD, CFAP298-TCP10L, SHISA7, NEBL, DND1, CRYAB, USP43, CENPW, CNTN2, DTX3, PLXNB1, SNCG, LDHA, OSGEP, PEMT, ARF4, ASAP1, JMJD7-PLA2G4B, DDX49, HSD17B2, H1-2, DMPK, PAQR6, ARHGAP28, CHD3, SVIP, EZH1, BRICD5, FZD1, PLCH1, MARCHF9, MMP14, CASP6, L3MBTL1, RND2, RAC3, AMH, CLDN6, ADAM19, SESTD1, LARGE2, RPL39L, IRF7, HIGD1A, KITLG, PRICKLE1, H2AC17, TTLL3, LCAT, RNF150, MOB3B, GPM6A, ITM2A, AGAP6, TBX3, MMD, GLB1L2, ATP8A1, POMGNT1, NUMA1, H2BC9, ZNF862
Column: 41467_2020_19264_MOESM4_ESM.xlsx-APOE4XAD-GeneID
Caption: AD status on transcriptional profiles in iPSC-derived organoids, we performed RNA-sequencing (RNA-seq) at week **1**  Supplementary Data 1

Genes (403): ZNF497, ADPRHL1, TARBP1, SYCE2, DRGX, SH2B1, WWTR1, NANS, PLXNB1, F11R, NR2F6, TTLL3, GUCA1B, FGF13, FLNC, RIMS3, CDHR5, CSRP1, JUP, WDR90, SESTD1, SAT2, MCEE, PMAIP1, TTC32, SORBS1, TBX3, TUBB6, C1orf216, CFLAR, ISLR2, FITM2, ATP8A1, NLGN2, PDLIM1, PLCD1, TMEM67, P3H3, ECE1, MARCHF9, TDRP, TGFB1, LEF1, TUBB3, CORO7, AMY2B, ERRFI1, PDLIM4, TRIB3, FKBP7, ARMH1, KIAA0753, ASAP1, SCNN1D, ETV4, ZC3HAV1L, GSTM2, CXCL14, RAC3, VPS9D1, AFAP1, CAPN5, PDIA2, DNAI1, INKA1, ECHDC3, SLC9A9, LRRC3, SYNGAP1, BBS1, NUMA1, PLXNA4, S100A13, ZNF354B, EZH1, USP43, PABPN1, SHB, STK36, CDK10, ASTN2, STC2, GAL3ST4, ARPC1B, NPTX1, ANXA2, MZF1, PPP1R9A, CXCL12, MOV10, CHD3, PHLDB2, PRKG1, ODAD4, MFSD8, FZD1, RPL39L, IRF2BP2, BBIP1, DAB1, CDK9, ZNF446, ADAM12, SLC60A2, FRY, CROT, TAB2, CFAP410, LIMS1, ITPRIP, CENPS-CORT, MSI2, EYA2, DRC5, HOXC8, MEAF6, ALDH4A1, PWWP2B, KCTD17, RND2, ROBO2, SLC25A29, POSTN, TMEM91, RAP1GAP, PILRB, NRXN1, TSHZ3, OTX1, HSPE1, HIGD1A, XKR8, AMOTL1, TSNAXIP1, H2AC25, PLAT, GPM6A, KCNK3, LDHA, UBD, ZNF862, CUL9, SEMA7A, ARHGEF6, DTX3, IRF7, ARHGAP28, ZNF460, ARF4, HTR1B, PYGL, IGFBP2, MFSD2B, SLC12A4, ERMARD, GOLGA3, TAGLN2, INO80B, OSTC, H2BC9, CLHC1, PLK2, NKD2, BCL2L2-PABPN1, SHC1, ERBB3, ZCCHC24, BFAR, CCDC57, RIPPLY3, NRP2, CACNG8, GEM, POMT1, B4GALNT1, CDKN1C, DUSP16, ZNF514, FOXN4, VEGFC, PAGR1, RSKR, SEPTIN6, CDH1, PPP1R3B, SCG5, ZC3HAV1, ARCN1, UHRF1, RGS10, L3MBTL1, VPS4B, H1-2, ENKUR, GP1BA, TSSK3, IFT43, IFT172, AGAP6, VASP, NRP1, CTSO, POMGNT1, KITLG, CASP6, RAPGEFL1, OBSCN, PEMT, DYNLL1, MDFIC, VCL, ENDOD1, GOLGA8B, PRICKLE1, SMARCD3, FUOM, CSAD, CHPF2, EFEMP2, PYCR1, HMMR, NRBP2, NGFR, BRICD5, MMD, PLA2G4B, PAQR8, PIEZO2, TUBGCP6, SNCG, CCDC80, CHST8, CAPRIN2, TH, DDX49, SYT2, CENPW, PILRA, RXRG, PRICKLE4, LIMA1, SNAI1, DND1, ZNF462, FKBP1B, ADISSP, ITM2A, FAM78B, PRRT2, JMJD7-PLA2G4B, BDH2, IQCE, LAMA4, TMEM80, SRPX, HAS3, CYB5A, GRIK1, LBH, IQCK, KDM7A, PDGFD, CASZ1, CYP27A1, ELK3, SZT2, RAD9A, SHKBP1, CHKA, ARRB1, B9D1, AMH, PNKP, CALD1, WDR19, H1-4, INPP5F, RARS1, TRIM21, SLC5A7, MYC, NAV2, PAQR6, RABL2B, PLOD3, CFAP298, PLCH1, SEL1L3, MOB3B, MMP14, ARHGDIA, OLFML2A, CPLX3, PNPLA2, COL4A1, SCUBE3, ASAP2, PLXDC2, HDAC10, EXOSC5, KAT2A, ISL1, MT-CYB, TPM2, IL18BP, NT5DC2, DCAF8, MRTFB, LRRC10B, RHOG, GLI4, CLDN6, SMS, G3BP2, TLN2, RAB12, IL3RA, NID1, LUC7L, TNFAIP3, CNTN2, WDR27, SERPINB9, VCAN, CBFB, CALCOCO1, TK1, WIPF1, OSGEP, CBY1, AKT2, HSD17B2, LRRC55, CHKB, GNB4, LAMC1, ADAM19, IFT56, H2AC17, COL23A1, LOXL2, SEC31B, NEBL, FKBP11, SHISA7, DMPK, CTU2, VARS2, HOXB6, LENG8, TMEM234, LCAT, KIRREL3, YJEFN3, IGSF3, CDC42EP1, ERAP1, AHCY, IQCC, ANO8, WSB1, AKAP12, LIME1, FERMT2, RNF150, GNB3, SNRNP70, SVIP, NPEPL1, GLB1L2, PTGES, S100A10, INAFM2, CFAP36, CFAP91, FAIM2, PTGIS, LZTS1, PRPH, LRRC71, UPF3A, KLF6, MMGT1, TSPAN15, CCDC181, SEPTIN9, DHRS3, LARGE2, DPYSL4, THY1, PRTG, PID1, CRYAB, ADRA2C, SAMD5, CCDC191, CYB5R3, RGS3, RPRM, GNG4, SNAI2, PPP1R3E, FKBP1C
Column: 41467_2020_19264_MOESM4_ESM.xlsx-APOE4XAD-Associated_Gene_Name
Caption: AD status on transcriptional profiles in iPSC-derived organoids, we performed RNA-sequencing (RNA-seq) at week **1**  Supplementary Data 1

Genes (48): DPH3, TRMT10C, EI24, UBIAD1, EDEM3, DGCR8, PIGW, SF3B4, SLC38A12, SMG8, VPS18, EXOSC4, TFIP11, PCF11, DMAC2L, AREL1, SLC25A19, SIRAL1, UTP3, RAD17, DESI1, PNO1, RPUSD2, DDX28, POLR3A, FBH1, FADD, UBLCP1, ZBTB24, ALAS1, ZNF79, EID2, KCTD21, ABCF2, ETF1, AP5M1, METTL2A, ERCC4, CLP1, URB2, HSPA4, STARD7, DEGS1, LTV1, LCMT2, THUMPD3, AIMP2, SLC27A4
Column: 41467_2020_19264_MOESM6_ESM.xlsx-Fig_6C-Unnamed_0; 41467_2020_19264_MOESM6_ESM.xlsx-Fig_6C-Ensemble_ID; 41467_2020_19264_MOESM6_ESM.xlsx-Fig_6C-geneSymbol

Genes (877): ICMT, HTR1B, RNF24, BDH2, FBF1, IRX2, SPNS1, LMLN, DHCR24, ZNF766, DYNLL1, TBC1D10C, NHEJ1, DEF6, TNRC6C, C19orf12, ZNF331, ACAP1, ZFP64, ALG11, CEP120, DONSON, CHKA, RNPEPL1, MEAF6, C11orf71, RNF150, PHKA2, MKRN3, FGD5, CIAO3, TMEM91, PATJ, CHKB, GNG4, UBP1, IMPDH1, ZNF488, ISLR2, CYP2D6, VPS9D1, SNRNP70, NGFR, MAD2L1, NABP2, PACRGL, CLPB, SYT17, SRRM2, CHN2, PRRT1, NPTX1, SLC9A3, PSMD1, RCBTB2, DAAM2, TIMM13, TTC32, CXCL12, LAMC1, EGLN3, CSRP1, ARB2A, TDRKH, NPEPL1, CIB2, RAPGEFL1, FAM228A, CENATAC, ZCCHC24, PABPN1, VTI1B, FAIM2, EZH1, FNDC11, CLK4, SIX4, EIF3I, ASPHD2, WDCP, ZDHHC12, RAC3, CDHR5, NMT1, UBXN4, MOV10, SCNN1D, PUSL1, ZNF706, LAMA4, C11orf96, C3orf62, COA7, TPRA1, TK1, POMT1, PEX16, BCR, EPHB4, TRIB3, PLAT, AMD1, DEPDC7, GIPR, PDGFD, CNTN3, PIH1D2, NBEAL1, CPLX3, C9orf72, PNPLA2, CLHC1, GRIK1, PRSS51, IFT56, STXBP5, GPR173, CPZ, SORBS1, PIBF1, PLA2G4B, COG4, NUDCD3, MOB3B, ATP8A1, IFT172, ETV4, WDR90, NRCAM, ZNF713, MZF1, ACTN1, IZUMO4, CAND2, DHX8, KATNAL2, NXT1, GALNS, ASAP2, DDX49, AMH, PRKCB, FNBP4, CCDC148, PYROXD2, HSF2, CENPS-CORT, ZC3H12B, OSGEP, TTF1, ANKRD26, DDX17, CALCOCO1, ADM2, MUL1, IFT81, DIAPH3, IDUA, COXFA4L2, PPIL3, FABP5, DUT, RPAP3, NUBPL, ATP23, JPT1, DZANK1, ENO3, IL11RA, WNT7A, FOXN3, KANK2, B4GALNT1, CDK9, TNIP2, CLDN6, MSANTD4, CAPRIN2, ALG3, SH3BGRL, UBA5, ODAD2, NEK4, IL18BP, SLC25A29, DPYSL4, DUSP7, SRPRB, PLAU, CORO1B, IDH1, HSD17B2, MSI2, IFITM10, KIAA1671, TIGD2, CDRT4, PTGES, AFAP1, ECSIT, MRTFB, NUAK1, CD320, PAN3, LIAT1, CFAP77, ROBO2, GSTM4, AP3S2, SMTN, NTN5, PEPD, GUCA1A, TUBG1, WDR27, SH2B1, OPA3, TP53INP2, PRRT4, KLF16, INKA1, ANO8, PAG1, SESTD1, KCTD17, ANXA9, DKK3, VCAN, BORCS6, C5orf22, RIMS3, TARBP1, PCDHB6, FMNL2, MIEF1, JMJD1C, SPPL2B, POMGNT1, RIPPLY3, PIPOX, MAB21L2, VPS18, BRD3OS, LPXN, ELK3, TOX2, TSPAN15, SEC31B, ANO5, TTC21A, R3HDM2, DXO, DDX59, CREBL2, USP43, SYCE2, SRD5A3, INAFM2, GLB1L2, PLCD1, WBP1, IQCK, INPP5F, PTS, UNC80, TP53TG5, KCNRG, TVP23C-CDRT4, SH2B3, SUOX, AKIRIN1, TMEM67, POLR3D, ZFP2, ECE1, ZNF408, ULBP3, GFOD1, SLC52A2, PAFAH1B3, ZNF214, SENP8, PPP2R1A, SHKBP1, SZT2, EHD4, RAD9A, JUN, UPF3A, ZFP36L2, CYP4V2, SYT2, GSTA4, RBP5, CNTN2, NANS, LCMT2, FIBCD1, SUDS3, SLC45A3, MYC, CACNG8, PLOD3, NFS1, HINT1, PLK2, NENF, SCFD2, PFN1, VIRMA, GNB4, WRNIP1, WFS1, LUC7L, CHP1, VOPP1, AKT2, LYRM7, ZMYND11, CCDC78, FAM185A, SNX7, FRY, CNPY4, LENG8, JUP, CDK17, CASZ1, NPIPA1, CCDC57, CCS, PYGL, SLC25A1, RAP1GAP, PTPA, AHCY, PEMT, AMY2B, PRIMPOL, CACNB1, NT5DC2, SPIN3, NUDT8, CCDC157, TRIM21, ARMCX4, TVP23A, PRICKLE4, PPM1F, SPMIP4, DDRGK1, TUG1, RAB4B, CHD3, ENKUR, TPM2, ASTN2, ANKRD36B, DCDC1, PCDHB5, PDIA2, UBE3C, PSME3, ABTB1, CHST3, NEURL2, ODAD4, CDH24, NIBAN2, CRYAB, ANKRD10, NPHP1, ADAM12, QTGAL, EFEMP2, TUBB3, CFAP298, CHAC1, TDRP, QDPR, ZNF460, LY6G6C, DCC, TTLL3, NFYB, DDX19A, LOXL2, ATF1, B4GALT5, CREBZF, DNAH1, PTF1A, SPATA6, PRCC, DCTPP1, GK, BTBD19, POLR1F, CD74, LRRC71, IQANK1, YPEL4, KDM7A, PMPCA, SVIP, PAGR1, RIMS4, JPH3, CCND3, FGF8, SACS, TDRD3, ASAP1, PDRG1, SOX15, TUB, TANC1, BICD2, CCDC181, PAIP2, NR2F6, WIPF3, HDAC10, ACLY, ZNF770, NTHL1, TUBB, MMD, SLC12A4, TNNI3, AMOTL1, XKR8, CEP83, LIPT2, SLC29A1, VEGFC, ARRB1, SNAI2, CBFB, DCDC2B, ZNF574, SERTAD3, MRPL32, AZU1, WDR6, ZFP37, SCAMP2, NT5C3A, CDADC1, DHX37, CFAP91, CROT, CCKBR, GATAD2A, CGGBP1, CBX8, FAXDC2, SIRT3, CFLAR, IQCE, CFAP44, TH, ZNF106, HLA-C, ASIC3, GSTM2, MON1A, CHMP3, CTSO, CNOT11, ZNF300, RDH10, SNAPC4, CYB5R3, FSCN2, ADAMTS10, ATP5F1A, JMJD7-PLA2G4B, RNFT1, PRPH, ST3GAL1, EXOSC5, ANKRD61, VPS26C, ARHGDIA, PLEKHG1, THSD7A, TSNAXIP1, OGFOD1, RND2, APBB3, FCHSD2, VPS37C, SNAI1, LRRC61, DYNC1H1, ZCWPW1, IFT54, ZNF462, C1QL1, SMS, KCNH1, SGSM1, WSB1, PCP2, TASP1, SLC27A4, CCDC39, ADRA2C, PILRB, CEP112, LRRC55, IQCN, CDHR3, SPATA9, UHMK1, CLP1, SDHAF1, ERMARD, CHCHD4, FKBP1B, MRPL44, BEND7, C5AR1, RTL8A, PHF21B, SHISA7, EFCAB7, C20orf96, RHOG, ADAM10, ZNF334, DCAF8, TUBGCP6, SRM, LIME1, PYCR1, SLC1A5, TOP2B, UBL7, ZNF514, FITM2, CPLANE1, SLC25A20, IFT43, FAAH2, FNBP1L, PPP1R3E, PLCH1, MINDY4, EPM2AIP1, APRT, CADM3, E2F8, YJEFN3, AREL1, SPATA25, MT-CO2, TMEM185A, SCG5, VASP, CSNK1G1, SSR3, COL4A1, PPIF, FLNC, PLEKHA3, PPP1R9A, PAQR8, SEMA7A, MGAT5, HLA-DPB1, IFT46, ACACA, SLC43A3, H2AC8, RADIL, CCM2, TMEM74, RAB12, SPRY1, BAIAP2L2, GLI4, SLC35C1, RALY, SLC25A12, FUOM, SASH1, NEBL, FAM193B, CERCAM, YRDC, RPS6KA1, ABITRAM, THAP4, PPP1R26, MLH3, PIEZO2, DHX32, LIMK1, ITM2A, JMJD7, RPL39L, PML, ZC3HAV1, WDR19, DMWD, PJVK, CLDN1, PIP5KL1, TMEM161B, G3BP2, CCDC159, ARMH1, ADAM19, CATSPERH, IGIP, SAT2, GLG1, IFT74, SH2B2, RGS10, ZFHX4, CARD19, VPS4B, BFAR, KIAA0753, CCDC136, CORO7, MSRB1, FAABTP, ETS1, MAP1LC3C, CEP70, LRCH4, IDI2, SF3B4, DNAI1, GNG11, RMI1, EFTUD2, ALDH9A1, LENG9, BBS1, TAB2, SSR4, DPP3, GSDMB, RNF146, CCDC191, GAA, GPR75-ASB3, SEMA5A, TIPE1, NIPSNAP3B, LYPD3, FLII, OPCML, NPLOC4, PDCD4, ZNF813, DUSP16, IRF2BP2, TBL3, PALM3, MAP3K12, DRC3, RNF26, PNKP, GOLGA8B, SPART, PPP1R16B, HIGD1A, COLQ, HAUS2, SLC35A4, DUSP28, TSLIG3A, L3MBTL1, HYLS1, CDKN1C, TMEM234, MAPKBP1, LPCAT4, NOMO2, SNX10, AKAP8L, NUP62CL, UBE3D, MPIG6B, PRRT2, GGA2, TUBB6, C11orf24, INTS5, CFAP69, RSL1D1, ZNF432, TEKT3, PIAS2, MUTYH, VARS2, PLPP7, DALRD3, ASIP, NIP7, ATXN2, H2BC5, LRRC10B, ACSS3, DNAAF4, FXYD7, RXRG, SRRM4, CYP27A1, NRBP2, PDLIM3, IQCC, SLC60A2, FAM181A, GALT, CDNF, PRKG1, OBSCN, ZNF468, DMPK, TNK1, PROCA1, TEKT2, ZC3HAV1L, CFAP36, MRNIP, ENTPD1, FAM227B, TTC14, CTU2, RTN4RL2, HIVEP1, CBY1, ZNF446, ECHDC3, SEC22B, NPTX2, HS3ST3B1, LSS, SMC2, RBM6, LIMS1, NLGN2, PNO1, PLXNA4, SERPINB9, NPIPA3, SPIN2B, IFT57, ZSWIM3, WSCD2, AEBP2, CDK10, PIN1, MT-ND2, GDPD2, SMG9, SYNGAP1, PLXDC2, POP7, SELENOK, S100A10, PABIR1, DTX3, BRICD5, PRPF40B, CALD1, S1PR3, PHF20, FHIP1B, FADD, FST, PHF10, ERRFI1, PWWP2B, FAM229B, ARCN1, PMAIP1, CFAP410, RNF157, IGFBP2, ZNF668, UQCC6, ZMYM5, FTO, KAT2A, ABT1, SAC3D1, CDC42EP1, MAMDC4, NTAQ1, ENTREP3, WDR36, PID1, KIRREL3, MATCAP1, LZTS1, LRRC41, BRCA2, ZNF302, PCSK2, MRPS12, SMARCD3, C1orf216, LETMD1, VCL, GUCY1A1, TINCR, RSKR, RPRM, SHANK1, NPR3, CHST8, VAC14, P3H3, CGREF1, STK36, SEL1L3, KCNK3, CYB5A, PTGIS, WDR31, CD200, NAA16, ALDH4A1, AP1M1, LRRTM4, WIPF1, ZDHHC7, SLC38A6, SLC61A1, AGA, PXMP4, DHRS3, ZBTB1, NAV2, DGKA, RABL2B, INO80B, PIGW, IMMP1L, SDCBP, RALYL, ZDHHC1, PDLIM1, FKBP1C, CCDC33, FSIP2, CCDC74B, RPL28, DCLRE1B, MDFIC, PAQR6, ALAD, ANAPC16, SGK2, GNB3, ARHGAP28, LRIF1, ZNF585B, SUPT7L, GREM2, B9D1, FABP7, TLN2, ZMAT1, AFMID, NME9, KCTD10, EMB, FOXN4
Column: 41467_2020_19264_MOESM6_ESM.xlsx-Fig_S7D-GeneName

Paper: PMC7608683 (part 2 of 3)
